Paper: PMC10319035
Gene lists read by software from the paper's tables and supplementary files (Rummagene). Names were converted to human gene symbols, whatever the organism studied; row order is not kept.

Column: pnas.2302534120.sd03.xlsx-CARRIER_VS_TD_SE-geneSymbol
Caption: Dataset S03 (XLSX)  Click here for additional data file
Genes (105): ABLIM1, ACAA1, ACBD4, AIFM3, ALG8, AP1G2, ARHGAP12, ARHGAP26, ARMC10, ARPP21, ASPDH, ASPH, ATP5MK, BAZ2B, BCAS1, BIN1, BRSK2, CALU, CAMK2A, CAMK2D, CAMK2G, CAPN3, CCAR1, CCDC136, CDC16, CDC42BPA, CEP290, CHL1, CLASP2, CLSTN1, COG1, COL16A1, COX5A, CWC27, DAP3, DTNA, EXOC7, FN1, GAB1, GANAB, GKAP1, GNAS, GOLIM4, GPM6A, GPM6B, GSTO1, HSD11B1L, IDH3B, ITSN2, KCNC3, KIF13A, KIF21A, KIF3A, LCMT1, LRRC23, LSM14A, MADD, MAP4K4, MAP7D1, MARK2, MOBP, MTDH, NCAM1, NCOA1, NOVA1, NRBP1, NRCAM, OLA1, PAQR6, PCBP2, PCBP4, PCDHGC3, PHLDB1, PHYHIP, PRKACB, PRPF38B, PUF60, RBFOX1, RHBDD2, RNASE1, RNF146, SAT2, SGIP1, SH3GLB2, SH3YL1, SLC25A23, SORBS1, SYNE1, SZRD1, TJP1, TPD52L1, TRAPPC12, TRIM33, TTC3, UBE2Q2, UNC79, UQCRB, UQCRH, YWHAZ, ZFAND5, ZIM2, ZMIZ2, ZNF148, ZNF207, ZNG1A

Column: pnas.2302534120.sd03.xlsx-CARRIER_VS_TD_MXE-geneSymbol
Caption: Dataset S03 (XLSX)  Click here for additional data file
Genes (74): ACTR1B, ADCK2, AIF1, ANAPC16, ANK3, ANKRD24, ARCN1, ARID4A, ARL3, ASPDH, ATRNL1, BAZ2B, BCAS3, BRWD1, CALU, CAMK2G, CCDC136, CCDC7, CCM2, COQ8B, CRELD2, CUX2, DAB2IP, EGFL7, EIPR1, FXYD7, FYN, GRID1, GTF2A2, HACE1, IFTAP, ITSN2, LUC7L, MAP4K4, MAP9, MAPDA, MAPT, MOBP, MTDH, NRCAM, OGA, PAQR6, PDE2A, PDXDC1, PHYHD1, PIBF1, PITPNC1, PLEKHA6, PMS1, PON2, PRKAG2, PSMB1, RANGAP1, RBFA, RGL1, SESN1, SETD4, SEZ6L, SLC1A3, SMARCA4, SNW1, SPG11, SYMPK, TBC1D5, TNRC6A, TOP6BL, TPM3, VCAN, VIPR1, VPS26A, WIPF2, ZMAT4, ZNF106, ZNF415

Column: pnas.2302534120.sd03.xlsx-CARRIER_VS_TD_DE-gene_symbol
Caption: Dataset S03 (XLSX)  Click here for additional data file
Genes (20): ADGRL4, APOLD1, CD93, DEPP1, ELOVL7, F8A3, FCGR3A, FER1L6, ITGA6, KIF25, NUTM2E, OR7D2, PECAM1, POC1B-GALNT4, RPL17-C18orf32, S100A9, SST, TBC1D3L, TVP23C-CDRT4, VSIG4

Column: pnas.2302534120.sd03.xlsx-FXS_VS_TD_DE-gene_symbol
Caption: Dataset S03 (XLSX)  Click here for additional data file
Genes (69): ACAN, ADAMTS1, ADIRF, ANXA2, C11orf96, C2CD4B, CCL2, CCN1, CD93, CDKN1A, CEBPD, COL8A1, CXCL2, CXCL3, CXCL8, ERAP2, FOS, FSTL1, GABRE, GADD45A, GADD45B, GBP2, GPRC5A, HILPDA, HLA-B, HLA-DQB1, HSPG2, ICAM1, IER3, IFI16, IL1R1, IL32, ITGA5, KIAA0040, KLF6, LIPG, LMOD1, LRRC32, MAFF, MDK, MSC, MTHFD2, MXRA8, NPIPA8, PDLIM1, PECAM1, PLA1A, RSPO2, S100A6, S100A8, SCN1A, SECTM1, SERPINE1, SERPING1, SOCS3, SV2C, TAGLN2, TFPI, TIMP3, TM4SF1, TMEM233, TNC, TNFAIP3, TNFRSF12A, TUBA1C, TUBB6, VCAM1, YBX3, ZFP36

Column: pnas.2302534120.sd03.xlsx-FXS_VS_TD_SE-geneSymbol
Caption: Dataset S03 (XLSX)  Click here for additional data file
Genes (167): ABTB1, ACAA1, ACD, ACTR2, AKIP1, ANAPC11, AP2B1, APLP2, APMAP, ARHGAP23, ARHGEF1, ATG4D, ATP2B2, ATP6V0A1, ATXN2L, AXIN1, B4GALNT1, BANF1, BCAS4, BID, CABP1, CADM1, CADPS2, CAMLG, CAST, CCDC85A, CCDC92, CD151, CFAP210, CHD3, CHD5, CHGA, CHURC1, CLIP2, CLTA, CLTB, CMC2, COG1, DBN1, DCTN1, DCTN2, DENND3, DLG1, DMAC2, DNM1, DNM2, DTNA, EAPP, EEF1D, EIF4A2, EIF4G1, EPB41L2, EPB41L3, ERGIC3, EXOC7, FAM204A, FBXL6, FEZ2, FGFR2, FHL1, FN1, FXYD6, GIPC1, GPM6B, GRAMD1A, GRIA2, GRIPAP1, HM13, HNRNPM, ICA1, IFT46, IL17RC, ING4, IPO13, IQCB1, ISOC2, JOSD2, KCNQ2, KIAA1191, KIF21A, KIF3A, LLGL1, LMO3, LRRFIP1, LRRFIP2, LUC7L, LUC7L2, MAN2C1, MARK4, MAX, MBD1, MBNL2, MCCC1, MEAF6, MEGF8, MFF, MPPE1, MPRIP, MROH1, MRPL43, MTA1, MTMR3, MVK, MYO18A, NDRG2, NME4, NRCAM, PAM, PDE4DIP, PKIG, PLA2G6, PLEKHJ1, PLS3, PLXNB3, PNPLA8, POLB, PPP2R5B, PPP5C, PQBP1, PRDM2, PTK2, PTP4A2, PXK, RAB11FIP5, RALYL, RBCK1, RBM4, RBM42, RGS14, RIPOR1, RNF130, RNF14, RNF34, RNPS1, RPS24, SAT2, SH3BP5, SH3KBP1, SIN3B, SIPA1L2, SLC25A26, SLMAP, SMIM8, SMUG1, SNAP25, SORBS1, SRCAP, SRM, SS18, SUPT5H, TM7SF2, TMEM63B, TPD52L2, TPM1, TPM2, TRIM46, TTLL3, TTYH1, TXNL4A, UNC13B, UPF3A, UPP1, USP16, VDAC3, ZFAND5, ZFYVE19, ZFYVE27

Column: pnas.2302534120.sd03.xlsx-FXS_VS_TD_MXE-geneSymbol
Caption: Dataset S03 (XLSX)  Click here for additional data file
Genes (108): ABHD12, ADHFE1, ADISSP, AKIRIN1, ANAPC16, ANAPC7, ANKRD11, ANKS3, APLP1, ARHGAP23, ASPDH, ATP2B1, ATP5F1B, ATP6V1H, BFAR, BIN1, C6orf136, CLTA, COMMD4, COX6C, CSTF3, CSTPP1, CUX2, DHRSX, DNAJB6, DUSP22, EDEM2, EI24, EIF3L, EPB41L2, FHOD3, GJB6, HDAC10, HK1, IGSF8, KIAA1191, KLHL2, LMF2, LSM14B, LUC7L, MAP4, MBD1, MBP, MCCC1, MDK, METTL9, MICU3, MKKS, MKRN1, MOG, MON1A, MPDZ, MYG1, MYT1L, N4BP2L2, NDUFA8, NEGR1, NPM2, NR1H3, NUP205, OGFOD3, PDLIM2, PHF20, PKM, PLEKHA6, POLR2G, PPP2R2B, PTK2, PUS1, R3HDM2, RAB6A, RABEPK, RALY, RALYL, RIMS1, RPL9, RPS24, RTN1, SCG5, SERPING1, SIPA1L2, SIRPA, SLC25A48, SLC27A3, SMIM29, SNAP25, SNRPN, SPOCK3, SULT1A1, SYT1, SYT5, TBC1D7, TFPT, TMEM185A, TMX2, TPM2, TSPAN3, UBXN4, UPF3A, UPF3B, VARS1, VEZT, VIPR2, WDR6, WNK1, ZCCHC17, ZNF385A, ZNF75A

Column: pnas.2302534120.sd03.xlsx-FXS_VS_TD_A3SS-geneSymbol
Caption: Dataset S03 (XLSX)  Click here for additional data file
Genes (17): ARL6IP4, CAPN3, CLK2, CSNK1G3, IFI27, ISOC2, KLHDC4, MGRN1, NOLC1, PAM, PFN2, PMF1-BGLAP, PSIP1, STRN4, SYT1, TMEM132A, TNNT2

Column: pnas.2302534120.sd03.xlsx-FXS_VS_TD_A5SS-geneSymbol
Caption: Dataset S03 (XLSX)  Click here for additional data file
Genes (8): ADD1, APBA2, CES2, FGFR1, HMGN3, NDUFAF6, RPP21, SMIM29

Column: pnas.2302534120.sd01.xlsx-Primers-Primers_used_in_this_study
Caption: Dataset S01 (XLSX)  Click here for additional data file
Genes (7): AGAP1, FAM3B, FMR1, GAPDH, LAIR2, RAB25, S100B

Column: pnas.2302534120.sd02.xlsx-DE_FXSvsTD-Unnamed_0; pnas.2302534120.sd02.xlsx-z_score_WBC_FXSvsTD-Unnamed_0
Caption: Dataset S02 (XLSX)  Click here for additional data file
Genes (45): ACOT7, AGAP1, ARHGAP24, B3GAT1, C12orf75, C19orf12, CABP4, CDKN1C, CFAP70, CKB, CKS1B, CLEC5A, COL13A1, CROCC2, CYP4F22, DRAXIN, DUSP5, EFNA5, EPOP, FAM3B, FCRL6, GAS1, GNGT2, GPR153, JAKMIP1, KNDC1, LAMC3, LYPD2, MXRA7, NEFL, NKG7, PALM, PPFIBP1, PRR5L, RAB25, RBM11, RHOC, RPL39L, S100B, S1PR5, TKTL1, TOMM5, TPST2, ZNF154, ZNF365

Column: pnas.2302534120.sd02.xlsx-SE_WBC_FXSvsTD-GeneID
Caption: Dataset S02 (XLSX)  Click here for additional data file
Genes (406): AAMDC, ABCD4, ABHD12, ABHD14A-ACY1, ABHD16A, ABITRAM, ABRAXAS1, ACAD10, ACADVL, ACCS, ADAM15, ADAP2, AGPAT5, ALS2CL, ANAPC10, ANGEL2, ANKRD26, ANKS3, ANP32A, ANXA11, ARHGAP19, ARMCX5-GPRASP2, ATOX1, ATP5MC2, ATRIP, BANP, BAZ2A, BBOF1, BBS2, BBS9, BCL2L13, BCLAF3, BFAR, BMPR2, BRAF, BRD10, C1orf162, CAMK4, CAMLG, CARMIL1, CASP5, CAST, CCDC138, CCDC191, CCM2, CCNL1, CD160, CD226, CD40, CD44, CDC27, CDC42BPG, CENPN, CEP20, CEP290, CEP295, CEP41, CEP68, CERS4, CERS5, CHD4, CKLF, CLEC4C, COA1, COA8, COMMD2, COP1, COPS3, COQ5, COX20, CPVL, CROCC, CTNS, CWF19L1, CYB5R5, CYBC1, CYRIB, DAP3, DCLRE1C, DDX31, DDX60L, DENND4C, DGUOK, DHODH, DLGAP4, DOCK2, DPAGT1, DPEP2, DPH7, DPM1, DPY19L1, DRAM2, DST, DSTYK, DTNB, DTNBP1, DUSP16, ECHDC2, EIF4G3, ELF4, EME2, ENDOV, ERLIN1, ERMARD, EVA1C, FAM13B, FAM228B, FAM229B, FANCG, FANCI, FBXW8, FCGRT, FCHSD1, FCRL2, FCRLA, FGR, FKRP, FPR2, FRG1, FYB1, FYN, GATC, GGA1, GGCT, GIPR, GLT1D1, GMFG, GOLGA8A, GPR141, GPS1, GTF2I, HCLS1, HDAC10, HEATR3, HEATR6, HFE, HLA-DPA1, HLTF, HM13, HMOX2, HPCAL1, IFI44L, IFT52, IFT54, IKBKG, IL15RA, IL18R1, IMMP1L, ING3, INO80C, INO80E, INTS7, IP6K2, IQCB1, IRAK3, ITGAE, ITGB3BP, ITGB7, IZUMO4, JAK3, KDM3B, KIAA1191, KIF27, KIR2DL1, KLRC4-KLRK1, KMT2B, KPTN, KRIT1, LAIR1, LAIR2, LARGE2, LDAH, LDLRAD4, LGMN, LMAN2L, LONP2, LRRC23, LRRC37B, LRRFIP1, LSM14B, LY96, MADD, MAFG, MAK, MAP3K20, MAP3K8, MAP4, MAP7D3, MAPKAPK5, MATR3, MECP2, METTL15, METTL6, METTL8, MIMS1, MMEL1, MOK, MPC1, MPV17, MRS2, MTIF3, MTSS1, MVK, MYL5, MYOM1, N4BP2L2, NABP1, NBPF12, NCALD, NCAPG2, NCOR2, NDUFAF5, NEIL2, NEK3, NEXN, NFS1, NLRP6, NMRK1, NOD2, NOTCH2, NQO2, NRDE2, NSRP1, NT5DC2, NUBP2, NUP62, OBSCN, OFD1, OSBPL5, P4HA1, PAAF1, PACRGL, PAK1, PANK2, PARP6, PDPR, PGAP2, PGAP3, PGS1, PHF1, PI4KB, PIGT, PIK3C2B, PITPNM2, PLPP1, PMS2, PNPO, POGLUT3, POLA1, POLD1, POLK, POLL, POLR2J3, POU6F1, PPFIA1, PPP2R2D, PPRC1, PSME3IP1, PSMG4, PSTK, PTPA, PTPRA, PYROXD2, QTMAN, R3HCC1L, RAB18, RAB3A, RAB3IP, RAB4A, RAD51C, RALGAPB, RBIS, RBM23, RESF1, RGS18, RHBDF2, RHNO1, RIDA, RMDN1, RMND5B, RNF19A, RNF8, RNPS1, RPAIN, RPF2, RPL5, RPRD1B, RXYLT1, SAMD4B, SAR1B, SEPTIN2, SERGEF, SERINC5, SERPING1, SFI1, SGCB, SIGIRR, SIMC1, SLC12A2, SLC15A2, SLC25A37, SLC25A43, SLC37A3, SLC44A2, SLC66A2, SNAP23, SNRNP70, SNRPA1, SNX25, SP140, SPATS2, SRPK2, SRSF4, ST3GAL2, ST6GALNAC4, STAMBP, STX3, SUCO, SULT1A1, SUSD3, SYTL2, TAF11, TAF1C, TAF2, TAF5, TAMM41, TANGO2, TBC1D19, TBCD, TCEA3, TCF25, TCF7, TCFL5, TEX10, TFB1M, TGFB3, TGIF1, THTPA, TM7SF2, TMBIM1, TMEM116, TMEM126A, TMEM143, TMEM218, TMEM267, TMEM79, TNK2, TOGARAM2, TOP1MT, TOP6BL, TPP2, TPRKB, TRIM34, TRIM5, TRMT2B, TRMT61B, TRPM7, TRPT1, TRPV2, TSLIG1, TSPAN5, TTLL3, TUBGCP4, TUBGCP6, TXNDC11, TYSND1, UBA52, UBE3B, UBL7, UBR2, UBXN8, UPB1, UPF3A, UPP1, UROS, VMP1, VNN2, WARS1, WASHC2A, WBP1, WDR20, XPNPEP3, YWHAH, YY1AP1, ZBTB1, ZBTB25, ZBTB7B, ZCWPW1, ZEB2, ZFP1, ZMYM1, ZMYM3, ZMYM5, ZNF133, ZNF138, ZNF195, ZNF202, ZNF232, ZNF266, ZNF273, ZNF354B, ZNF653, ZNF75D, ZNF76, ZNF85, ZSCAN25

Column: pnas.2302534120.sd02.xlsx-MXE_WBC_FXSvsTD-GeneID
Caption: Dataset S02 (XLSX)  Click here for additional data file
Genes (460): ABCA7, ABCB7, ACCS, ADA, ADAP2, AGPAT3, AK5, ALG13, AMD1, ANKRD27, ANKRD36B, ANKRD6, ANKZF1, ARAP2, ARFIP1, ARHGAP19, ARHGAP25, ARHGEF40, ARIH2, ATF7IP, ATF7IP2, ATL2, ATP2B4, ATXN2, B4GALT3, BAG6, BBS1, BBS9, BCAS3, BCL9L, BSCL2, C1orf21, CA5B, CAMK1D, CAMKK1, CAPN12, CARD8, CAST, CCM2, CD300LF, CD320, CDC16, CDC23, CDK16, CDKL3, CELF1, CEP170, CEP290, CERS4, CFAP70, CHFR, CHP1, CLEC17A, CLPTM1, CMTM1, CNOT1, CNOT2, CNOT3, COA1, COG4, COG8, COP1, COQ7, CORO1C, CPNE1, CPSF7, CR1, CRBN, CREBBP, CRTC2, CTDNEP1, CWF19L1, CYB5R4, CYRIB, DAGLB, DBNL, DCP1B, DDB2, DDX17, DDX21, DDX60L, DEK, DENND4B, DENND6A, DESI1, DLG1, DNAJC1, DNAJC2, DNMT1, DNMT3A, DOCK10, DRAM1, DTNBP1, DUS2, DYNC2I1, ECHDC1, ECPAS, EFCAB13, EHBP1L1, EIF2B4, EIF2D, EIF4G1, ELMO2, ELP1, EML2, EPSTI1, ERAP2, ERC1, ERCC1, EXOSC1, EXOSC9, FAM114A2, FANCA, FBXL4, FBXO3, FCHO1, FDX1, FGR, FKBP15, FLOT1, FMNL1, FOXJ3, FOXP1, FOXRED1, GATAD2A, GIT1, GMPPB, GNB4, GOLGA7, GOLM2, GRK3, GSN, GTF2H2, GTF2IRD2B, GYS1, H2AZ2, HDAC4, HDAC7, HEATR5B, HERPUD2, HIPK3, HLA-B, HLA-C, HLA-DRB1, HLA-DRB5, HMGB2, HSD17B3, ICE1, IDH1, IFTAP, IGFLR1, IKBKG, IL15, IL21R, IL32, IMMP1L, ING4, INPP5D, INTS6, INTS8, IRF8, ITGA6, ITGAL, ITGB2, ITPA, JAK1, JAK2, JARID2, KDM3B, KDM5A, KDM5C, KIAA0753, KIF1C, KLRG1, KMT2D, KRABD5, LAIR1, LEMD3, LLGL2, LMBR1, LMF2, LONP2, LRCH3, LRCH4, LRP8, LRRK2, LTBR, LY96, MAN1B1, MAN2B1, MAPK6, MAPKAPK5, MAPKBP1, MARCHF8, MCM6, MCTP1, MDM4, MEF2D, METTL26, MICA, MKNK1, MKNK2, MLKL, MOV10, MPHOSPH6, MRNIP, MRTFA, MTA1, MYO15B, MYOM1, N4BP2L1, NAA60, NACC2, NAE1, NAXD, NCF1, NDRG1, NEIL2, NFKB2, NFS1, NIBAN3, NLRC5, NMRK1, NQO2, NRF1, NSUN6, NTAN1, NUP54, NUP88, NUP98, OCEL1, OGFOD1, OSBPL11, P4HA1, PACC1, PAFAH2, PAPSS1, PDCD6, PDE4B, PDE8A, PDIA4, PEDS1-UBE2V1, PEX1, PHC2, PHF20L1, PHYKPL, PIGG, PIGL, PIK3AP1, PILRB, PINK1, PLD3, PLSCR3, PLXDC1, PNPT1, POLD2, POLL, POLR2F, POLR2J3, POLR3C, POMZP3, PPA2, PPFIA1, PPP2R2D, PPP4R3B, PREX1, PRMT9, PSD4, PSMA5, PTDSS1, PTPRA, PXN, PXYLP1, PYCR2, PYROXD1, RAB11FIP3, RAB35, RABEPK, RABGAP1L, RAD1, RALGAPB, RALY, RANBP10, RB1, RBM22, RBM23, RBM33, RBM6, RCBTB2, RCHY1, RETSAT, RFFL, RGS6, RHOT1, RHOT2, RIN3, RIOK1, RMP64, RNF121, RNF144B, RNF170, RNPC3, RORC, RPL18A, RPS12, RPS6KA3, RPS6KB1, RPTOR, RRP8, RUNX3, RYK, SAMD9L, SANBR, SAXO6, SBNO1, SCAF8, SCAP, SCFD1, SCLT1, SCYL1, SEC16A, SENP6, SEPTIN11, SERF2, SETD6, SH2D3C, SH3TC1, SHISA5, SIPA1, SIRPB1, SLAMF1, SLBP, SLC25A19, SLC35F2, SLC35H1, SLC38A1, SLC38A9, SLC39A11, SLC3A2, SLC44A2, SLC7A6, SLC9D1, SMG5, SMIM8, SNAPC1, SND1, SNX10, SNX22, SNX9, SORBS3, SORL1, SOS1, SP140, SPAG9, SPATA13, SPG7, SPOPL, SPTLC1, SRC, SSBP4, ST3GAL5, ST6GAL1, STAT5B, STAU2, STK38, STRADA, STXBP2, SUGP1, SUMF2, SUPT20H, SYNE1, TADA2A, TAF1D, TAF4, TANGO2, TBC1D12, TBC1D2B, TBC1D8, TBCD, TCFL5, TGS1, THEM4, THOC6, TLE3, TMBIM1, TMCO4, TMEM127, TMEM131, TMEM184B, TMEM220, TMEM234, TMEM39A, TMEM50B, TMEM63A, TMEM87A, TMEM8B, TNFRSF1A, TNFSF13, TNNT3, TNPO1, TOM1, TOP6BL, TPGS2, TRAK1, TRIM14, TRPC4AP, TRPM7, TSC2, TSEN2, TSPAN2, TTC13, TTC16, TTC17, TTC39B, TTC7A, TTI2, TTLL12, TUBD1, TUBGCP4, TXLNA, TYROBP, UBAP2L, UBE3C, UBXN11, UBXN8, UNC13D, UNC93B1, USB1, USP48, UTP6, UVRAG, VARS1, VASP, VDAC2, VPS53, WDFY3, WDFY4, WDR12, WDR37, WDR47, WDR70, WDSUB1, WRNIP1, XAF1, XPNPEP3, YAF2, YY1AP1, ZBTB17, ZC3H13, ZC3H7A, ZDHHC24, ZDHHC4, ZEB2, ZFAND1, ZFR, ZNF185, ZNF254, ZNF266, ZNF638, ZSWIM7

Column: pnas.2302534120.sd02.xlsx-A3SS_WBC_FXSvsTD-GeneID
Caption: Dataset S02 (XLSX)  Click here for additional data file
Genes (84): AEBP1, AK5, ALAD, ALDH6A1, ARHGAP25, ARL6IP4, ARRB2, ASNS, ATG16L2, ATXN2, AZIN1, BPHL, BRCA1, BRD9, CCDC163, CCDC191, CENPT, CEP131, CPNE1, CTSB, DCAF11, DDX60L, DLG1, DPH2, DXO, FAM219B, GABBR1, GALT, GGT1, HARS2, HELB, HLA-C, IKBKG, JKAMP, KHDC4, LAIR1, LSM7, LTK, MAN2A2, MAP3K12, MLX, MPPE1, MTSS1, MZB1, NABP1, NAP1L4, PABPC1L, PALS1, PATZ1, PHB2, PHF1, POLR2J3, PPP6R3, PPWD1, PSTPIP1, RNF181, RNF32, SDHA, SEPTIN8, SLC67A2, SPG7, SPSB2, SRGAP2, TAFA2, TBC1D7, TCTN1, THADA, TMEM116, TMEM25, TMEM273, TPRG1, TRIM73, TSNARE1, UNC50, VPS33B, XAF1, YAF2, ZNF160, ZNF195, ZNF23, ZNF345, ZNF540, ZNF7, ZNF707

Column: pnas.2302534120.sd02.xlsx-A5SS_WBC_FXSvsTD-GeneID
Caption: Dataset S02 (XLSX)  Click here for additional data file
Genes (46): AGA, ANXA2, APEX1, ARL6IP4, ATP5F1A, BUD31, CCDC14, CEP152, CNBP, CUL7, DDX51, DEPDC5, DPH2, DVL2, ERAP2, FCRL1, FNTA, HAGHL, HLA-DMA, IRF3, ITGB7, KLRD1, MICA, MRPL43, MSTO1, NDUFV2, NEIL2, NEK3, PARP2, PCBP4, PIGT, PQBP1, RBIS, SERGEF, SLC25A37, SLC6A12, SMPD1, STAT2, TM6SF1, TPM1, TTPAL, UBC, UBE2I, ULK3, ZDHHC3, ZSCAN25

Column: pnas.2302534120.sd02.xlsx-RI_WBC_FXSvsTD-GeneID
Caption: Dataset S02 (XLSX)  Click here for additional data file
Genes (113): AAAS, ADA, ALG9, APEX1, ARGLU1, ARHGAP9, ATAT1, AVIL, BBS1, BCS1L, BEST1, BPHL, BRPF1, BSDC1, BTN3A3, C1R, C1orf174, CALCOCO1, CAPN3, CARD8, CCDC159, CD19, CD3E, CDK16, CIRBP, CTC1, DDX51, DERL3, DHRS1, DHRS4L2, DPH1, ENDOV, FAHD2A, FAN1, FCGR2B, FCSK, GALT, GINS4, GPATCH4, HARS2, HMBS, HTRA2, IFFO1, IFT43, ING4, IRF3, KLF4, KRIT1, LFNG, LILRA1, MAN2C1, MAP4K2, MFSD2A, MIB2, MINK1, MPPE1, MRNIP, MSTO1, MUTYH, MYO1G, NAGK, NDUFAF7, NMRK1, NPHP3, NRBP2, OGFOD2, P3H1, PAXX, PER1, PFKM, PHYHD1, POLG, PPIE, PPOX, PRICKLE3, PRPF40B, RABEPK, RASGRP4, REC8, RINL, RIOK1, RMP64, RNF44, RPAIN, SAMD9L, SAP30BP, SCML4, SEC31B, STARD5, SUN1, THOC6, TM7SF2, TMEM147, TMEM150A, TMEM205, TMEM208, TRIM27, TTC16, TUBGCP4, VPS11, WDR24, WDR54, WDR6, XPOT, ZC3H14, ZFC3H1, ZNF160, ZNF266, ZNF577, ZNF649, ZNF7, ZSCAN25, ZSWIM8
